Gene lists read by software from the paper's tables and supplementary files (Rummagene). Names were converted to human gene symbols, whatever the organism studied; row order is not kept.

Genes (282): ABCA6, ACTG2, ADAM12, ADAM8, ADAMTS5, ADCY7, ADGRA2, AIF1, ALOX5AP, AOAH, AOC3, APBB1IP, ARHGAP15, ARHGAP28, ARHGDIB, ARHGEF6, ASPN, ATP8B4, BCL2A1, BGN, BIN2, BTK, C1QA, C1QB, C3AR1, CASP1, CCDC69, CCL5, CCN4, CCR1, CCR7, CD14, CD163, CD2, CD200, CD247, CD248, CD27, CD300A, CD302, CD33, CD37, CD3D, CD48, CD52, CD53, CD69, CD74, CD86, CD93, CDH5, CH25H, CILP, CLEC2B, CLEC4A, CLEC7A, COL10A1, COL14A1, COL15A1, COL1A2, COL3A1, COL5A3, COL6A3, COL8A2, COMP, CORO1A, COX7A1, CSF1R, CST7, CSTA, CTSS, CXCL12, CXCL14, CXCL9, CYBB, DCN, DDR2, DIO2, DOCK2, ECM2, EDIL3, EDNRA, EGFL6, EMCN, EMP3, ENPEP, ENPP2, ERG, EVI2B, F13A1, FAP, FASLG, FBLN2, FCER1G, FCGR2A, FCGR2B, FGL2, FGR, FLI1, FMO1, FOXF1, FPR1, FRZB, FYB1, GBP1, GBP2, GIMAP4, GIMAP5, GIMAP6, GLRX, GMFG, GMIP, GNLY, GPR65, GREM1, GZMB, GZMH, GZMK, HCK, HCLS1, HDC, HEPH, HGF, HLA-B, HLA-DMA, HLA-DPA1, HLA-DPB1, HLA-DRA, HLA-E, HLA-F, HLA-G, IFI30, IGF1, IGSF6, IKZF1, IL10RA, IL18R1, IL18RAP, IL1B, IL2RB, IL2RG, IL32, IL4R, IL7R, IRF8, ISLR, ITGA4, ITGAL, ITGAM, ITGB2, ITGBL1, ITIH3, ITIH5, ITK, ITM2A, KCNJ8, KDR, KLRB1, KLRK1, LAIR1, LAPTM5, LCK, LCP2, LDB2, LGALS9, LILRB1, LILRB2, LMOD1, LPXN, LRRC15, LRRC32, LSP1, LST1, LTB, LUM, LY86, LY96, LYZ, MAF, MAFB, MFAP5, MFSD1, MICAL1, MMP3, MNDA, MS4A4A, MS4A6A, MSN, MSR1, MXRA5, MYO1F, NCF2, NCF4, NCKAP1L, NFKBIA, NKG7, NME8, NOX4, OLFML1, OLFML2B, P2RY14, PAPPA, PCDH12, PDE2A, PDGFRB, PIK3R5, PLEK, PLPPR4, PLXDC1, PLXNC1, PRF1, PRKG1, PSTPIP1, PTGER2, PTGER3, PTGER4, PTGIS, PTPRC, PTPRCAP, PTPRE, PVRIG, RAB27A, RABGAP1L, RAC2, RAMP3, RARRES2, RASGRP3, RASSF2, RGS1, RGS4, RHOG, RHOH, RNASE6, RSAD2, RUNX1T1, S100A8, S100A9, SAMHD1, SAMSN1, SCUBE2, SELL, SELPLG, SERPING1, SFRP4, SGCD, SH2B3, SH2D1A, SIGLEC1, SLA, SP140, SPON1, SPON2, SRGN, SULF1, TAP1, TCF21, TCIRG1, TENM4, TFEC, TGFB1, THBS2, TLR2, TLR7, TNFAIP3, TNFRSF1B, TNFSF4, TNN, TPP1, TPST2, TRAF3IP3, TRAT1, TYROBP, VAV1, VCAM1, VNN2, VSIG4, WIPF1, WNT2, ZAP70, ZEB2, ZFPM2, ZNF423
Column: ncomms3612-s2.xlsx-gene-Supplementary_Data_1_A_gene_list_of_stromal_and_immune_signatures
Caption: Supplementary Data 1A gene list of stromal and immune signatures

Genes (270): ABCA6, ACTG2, ADAM12, ADAM8, ADAMTS5, ADCY7, ADGRA2, ALOX5AP, AOAH, AOC3, APBB1IP, ARHGAP15, ARHGAP28, ARHGDIB, ARHGEF6, ASPN, ATP8B4, BCL2A1, BGN, BIN2, BTK, C1QA, C1QB, C3AR1, CASP1, CCDC69, CCN4, CCR1, CCR7, CD14, CD163, CD2, CD200, CD247, CD248, CD27, CD300A, CD302, CD33, CD37, CD3D, CD48, CD52, CD53, CD69, CD74, CD86, CD93, CDH5, CH25H, CILP, CLEC2B, CLEC4A, CLEC7A, COL10A1, COL14A1, COL15A1, COL1A2, COL3A1, COL5A3, COL6A3, COL8A2, COMP, CORO1A, COX7A1, CSF1R, CST7, CSTA, CTSS, CXCL12, CXCL14, CXCL9, CYBB, DCN, DDR2, DIO2, DOCK2, ECM2, EDIL3, EDNRA, EGFL6, EMCN, EMP3, ENPEP, ENPP2, ERG, EVI2B, F13A1, FAP, FASLG, FBLN2, FCER1G, FCGR2A, FCGR2B, FGL2, FGR, FLI1, FMO1, FOXF1, FPR1, FRZB, FYB1, GBP1, GBP2, GIMAP4, GIMAP5, GIMAP6, GLRX, GMFG, GMIP, GNLY, GPR65, GREM1, GZMB, GZMH, GZMK, HCK, HCLS1, HDC, HEPH, HGF, HLA-B, HLA-G, IFI30, IGF1, IGSF6, IKZF1, IL10RA, IL18R1, IL18RAP, IL1B, IL2RB, IL2RG, IL32, IL4R, IL7R, IRF8, ISLR, ITGA4, ITGAL, ITGAM, ITGB2, ITGBL1, ITIH3, ITIH5, ITK, ITM2A, KCNJ8, KDR, KLRB1, KLRK1, LAIR1, LAPTM5, LCK, LCP2, LDB2, LGALS9, LILRB1, LILRB2, LMOD1, LPXN, LRRC15, LRRC32, LSP1, LUM, LY86, LY96, LYZ, MAF, MAFB, MFAP5, MFSD1, MICAL1, MMP3, MNDA, MS4A4A, MS4A6A, MSN, MSR1, MXRA5, MYO1F, NCF2, NCF4, NCKAP1L, NFKBIA, NKG7, NME8, NOX4, OLFML1, OLFML2B, P2RY14, PAPPA, PCDH12, PDE2A, PDGFRB, PIK3R5, PLEK, PLPPR4, PLXDC1, PLXNC1, PRF1, PRKG1, PSTPIP1, PTGER2, PTGER3, PTGER4, PTGIS, PTPRC, PTPRCAP, PTPRE, PVRIG, RAB27A, RABGAP1L, RAC2, RAMP3, RARRES2, RASGRP3, RASSF2, RGS1, RGS4, RHOG, RHOH, RNASE6, RSAD2, RUNX1T1, S100A8, S100A9, SAMHD1, SAMSN1, SCUBE2, SELL, SELPLG, SERPING1, SFRP4, SGCD, SH2B3, SH2D1A, SIGLEC1, SLA, SP140, SPON2, SRGN, SULF1, TCF21, TCIRG1, TENM4, TFEC, TGFB1, THBS2, TLR2, TLR7, TNFAIP3, TNFRSF1B, TNFSF4, TNN, TPP1, TPST2, TRAF3IP3, TRAT1, TYROBP, VAV1, VCAM1, VNN2, VSIG4, WIPF1, WNT2, ZAP70, ZEB2, ZFPM2, ZNF423
Column: ncomms3612-s2.xlsx-gene-Unnamed_2
Caption: Supplementary Data 1A gene list of stromal and immune signatures

Paper: PMC3826632
